Gene lists read by software from the paper's tables and supplementary files (Rummagene). Names were converted to human gene symbols, whatever the organism studied; row order is not kept.

Genes (48): CIC IDH2 CCND1 FGFR1 CDK4 FUBP1 TP53 ATRX NOTCH1 MYC RB1 PTEN EZH2 GSE1 KMT2D TERT MDM2 CDK6 MDM4 IDH1 POLE ATM PDGFRA PIK3R1 KRAS MSH6 FOXR2 PTPN11 TCF12 GABRA6 PPL MET EGFR FGFR3 KMT2C KMT2B NOTCH2 PIK3CG PPM1D ATR SETD2 CHD7 ACVR1 BRAF PIK3CA MYCN GNAS CDKN2A
Column: ccr-23-2907_supplementary_table_s3_suppts3.xlsx-Suppl_Table_3-Unnamed_1

Paper: PMC11247324
